Gene lists read by software from the paper's tables and supplementary files (Rummagene). Names were converted to human gene symbols, whatever the organism studied; row order is not kept.

Genes (2465): RNF213 IL11RA TIMP3 PDGFRB CYP24A1 RYR2 PYGM SYP SCO2 MASP2 TNIP1 GATA6 ACOX1 ANKRD11 HSD11B2 HSD11B1 POU4F3 FGF9 F13A1 KIAA0319 KCNQ3 PIKFYVE MAPK8 IL2RA BDNF CFLAR SKI IGFALS FA2H TCAP TAS2R38 ADGRV1 ACTG1 NEB IL7 RPGRIP1 SIX3 TRAPPC9 PDE6C MAN1B1 C7 TPK1 POMP RBM10 SLC4A11 ASPM GSK3B GCH1 FXN SUMO4 MLPH CYP3A4 PRNP BPIFA1 GLE1 MSH6 COL18A1 SLC16A12 NPHS2 ITPA RFT1 FLVCR1 CRX MATR3 CYP27A1 TSEN2 POT1 SLC17A8 PTPRQ LPIN2 ALG1 PRKAG3 PTF1A ARFGEF2 IFNAR1 MMP21 PLA2G5 CEP152 DDC SERPIND1 SERPINB6 TEAD1 CYP2C8 C1S KANSL1 CLN6 MSTN CXCR4 KRT75 TGFB1 SLC25A15 TLR4 SMS MS4A2 SIGMAR1 DPYS MATN3 PCNT SCN9A ALPL TARDBP AGGF1 RNASET2 CPA6 SDHAF2 TERT DRD3 RAG1 AGPAT2 VHL CERKL CS CFB MYO15A L2HGDH AKR1D1 KRT10 ALDOA ABCC8 ZNF513 PITX2 RAB23 ESCO2 AP3B1 PSEN2 RANBP2 RAX2 SNCA MYH8 ANGPTL3 PNKP PVR GATA4 DPM3 CTSA PPP2R2B GHRHR PREP AVP CHRM3 EDAR PTGES2 KRT74 PGK1 CSF3R TRMU CCDC91 PTPN11 LPAR6 PHGDH ADAMTS17 RPL35A PPOX IDH2 MED17 TBCE SOX3 SPARC CASR ACAT1 SCD TPH2 RBM20 AP4M1 AIRE CLN3 CLCN1 SLC2A1 GLB1 DSPP CHRM2 USH1G GCNT2 CDKN1B SH3PXD2B OCRL TGFB3 HEPACAM PRKCE C2 CYP7B1 TULP1 NFE2L2 TIMM8A NLGN3 XPNPEP2 DNMT1 S100A6 GPSM2 CASP3 PDGFRA FERMT1 CHM SPTLC2 TRPM4 SLC34A2 CD320 TSEN34 CSF3 NLRP12 DCN CYP2R1 DHCR7 CA8 NGF BRWD3 CCN6 CFH PLEKHM1 ACTC1 ZC3H12A BIRC5 FANCA TALDO1 PAX6 IL23R PIGN IL6 TUBB3 GSDME TINF2 COMP FGF8 PIGL TNNC1 COG7 ERCC8 FKTN RET GJA5 IGF1 EZR SLC40A1 DNAAF3 TP53 DICER1 F2RL3 CTSC TG ACTA1 SOX2 VWF OTOF GJB3 PAPSS2 ATP5F1A SALL1 NHEJ1 RUNX2 HDLBP BPNT2 F13B FIP1L1 TGFBR2 C6 SAMD9 LYST DUOXA2 PCDH15 FANCB SERPINC1 TRIM37 RBM28 CYP11B2 PCK1 COLQ XPC PDX1 CLRN1 CYP2C9 CTDP1 CFD MYO5A EPHA2 MANBA POLG2 CTC1 COL11A2 F12 HAMP PDE8B CLDN1 ERCC1 ITPKC CRYBB2 LAMP2 ATP5F1E SUGCT HDAC2 CYP4F22 HIBCH HMOX1 CYLD AK1 STXBP2 MCAM BSCL2 OTC STRADA PCSK9 PLOD2 MYO3A NNT HEXB PLCE1 TPMT G6PC3 BMPR1A KCNJ1 PLEKHG5 SLC37A4 PKD1 STIM1 SIVA1 VIPAS39 HBB ATP6V1B1 TGFB2 APOC3 MEPE MYD88 ST14 CD59 ATP1A2 HPS3 HPS5 IFNG FOXO1 TBX21 TKT AUH SPG11 DNAJC19 ATM FRMD7 FCGR3B NCF4 SAR1B CD247 CHI3L1 PRPH2 OPRD1 PANK2 PLEC MKS1 RBMY1A1 GLA GLIS3 SLC9A6 CNDP1 SPINK1 FOXC1 FAH VDAC1 G6PD SLC67A1 FOLR1 NAGA SMN1 DSG1 MOG ALG11 UTS2 EDN3 SLC25A12 HR ILK OPA3 SLC16A1 DIS3L2 ARSB LMNB2 TRPV1 HPSE2 LGI1 PDE11A DNAI2 POLR1C KDM1A GCG SCN2A CD14 TCF3 CFL2 GRIN1 SCN5A GATA2 GNRHR ASNS GIGYF2 RPIA ZFYVE27 INSR SCN3A JAK2 ERCC4 S100B GPX3 SDHAF1 SNAP29 LRTOMT PRKCG NIPA1 ROBO3 PLCB1 CHST3 PCK2 TOPORS PHEX CHRDL1 PKP2 SHANK3 ATP7A IDS HCN4 CPN1 SNRPN MKRN3 PNP PDP1 TIRAP RDH12 KNG1 BMP4 FLT1 TBX22 RRM2B RPGR MYH9 ZNF469 CACNA1C VMA21 CSF2 LDHA EPAS1 UBB TH DLX3 GFER CYP21A2 IL17F PLAG1 IYD HARS1 GPD1L F7 MKKS MBD5 HYCC1 TFRC STRC WNK4 TRPV4 RAPSN CLEC5A OTX2 EMG1 IDH3B LMNA SH2D1A F11 DDB2 ADGRG1 TSLP NPHP3 CDKL5 WRN EPHB2 GLI3 MPDU1 LTBP4 CGA AVPR2 SNTA1 AMH CAV1 SRD5A2 SERPINF1 KIF5A RECQL4 CD40LG ACHE GSTM1 TSC2 RAF1 RETREG1 PLAT TSHB CRYGD FGFR2 DTNA AXIN2 AMPD1 IL31RA CARD9 AKAP10 FHL1 IGF1R GDF6 IL36RN CETP OFD1 G6PC1 ACO2 AR ZAP70 RPS10 WNT7A GP6 NEK1 SGCD LINGO1 SLC35C1 KIFBP EXOSC3 MYBPC1 KCNJ5 HGSNAT DPM1 KRT17 CFP FOXC2 PDYN RAC2 UBQLN2 NDUFA13 RP2 KRAS LAMB2 CD209 PCBD1 ALDH7A1 DNAJA1 CAVIN1 TPM3 CES1 NCF2 SLC1A1 CCBE1 GABRG2 SYN1 ITM2B ADH7 FGF10 TSFM SPR ORAI1 ENAM MMP13 NDUFS8 BMP15 TRPC6 ERCC6 ANO6 OPA1 CASK NFU1 ATIC HSD17B4 ABCG5 TMPRSS6 KRT85 LMX1B GCLC GH1 OTOA SOST XYLT2 BCL2L1 SEC63 CYP1A1 PGAM2 DRD5 HOXA1 MBTPS2 GNPTAB EHMT1 MX1 WDR62 PARK7 WDR36 ALDH5A1 DYNC1H1 CXCL9 KCNV2 PRRX1 PIWIL4 GNAI3 ACVR2B KMT2D SPATA16 GALE POMC IKZF4 LMF1 HMGB1 MYOZ2 DOLK TNF SIL1 CCR3 EGLN1 HFE CYP4V2 SETBP1 TFAP2A PTHLH MERTK AGTR2 CASP10 ZDHHC13 CLEC16A GYS1 CFAP418 GDI1 POLH CYP2D6 CLCN7 PHKA1 FBLN5 GOSR2 NIPAL4 SPAST GRHPR KLK3 PTPRD ALDH6A1 OXT KRT1 TRPV3 DNAH5 MIPOL1 SRPX2 STK11 MPL CD4 IL11 BFSP2 VCL USH1C PLA2G4A RNF135 ASL CRH SCARB1 HSD3B7 ARHGEF10 SYT14 GHSR ST3GAL3 GALK1 CD96 CUL3 ZEB2 CNNM4 SCP2 FOXL2 WNT5A FOXP3 HTT XIAP TFR2 SETX PCCB CLCN5 TBX19 GATM PINK1 NSDHL GK GCK JAG1 KLKB1 CYB5R3 TRPM7 GAD1 MEF2A BMP6 INPPL1 APOL1 TYROBP SLC7A7 BAG1 COX4I2 JUN GUSB DNAAF2 KERA PEPD ADAMTS2 B3GAT3 IL10 ABCC9 RPS26 DEPDC5 PROC CTSK SMAD4 FOXE3 HNF1A RXRA AASS ACSF3 STAT3 DIP2B CD36 MOCOS CACNG2 TXNRD1 RGR ITGB4 BTD SST CDH15 FCGR2C RAD51C CLCF1 ADORA1 NPR2 ANG MAMLD1 TGFBI LIPA POU5F1 EPG5 PLA2G7 SGSH CNGA3 NEK8 CDH23 GRIA2 ATXN3 DHFR ALX4 EDA RP1 EPOR FOXN1 PSTPIP1 EDNRA PHOX2B ACADM ABCB11 RBP4 CRYBA1 DNM2 FLG TOP2A TTR POU6F2 IFNA2 UBA1 SHH WDR45 TBX1 MFSD8 IL5 LHX4 CASP7 LPL ADAMTS13 KLF1 RIN2 PTH LDHB KLHL7 XBP1 CHST14 PTGS2 BRAF CLDN16 TPRN NRAS GCKR SLC17A5 PRPF3 VSX2 CDON SLC5A5 SCN10A SLC25A4 HAL MOGS ADAR MYO1A PNPO SYNE2 PLEKHA7 SRF ABCA3 NEFL GJB2 MGAT2 ELANE PLP1 FGA SP110 CTNNA1 LRP6 NOP10 PKP1 SLC45A2 MYH3 GP9 ALG8 BMPR1B SUPV3L1 PRL RSPO1 SMARCAL1 PCSK1 TGM1 TRPA1 NRL SLC25A3 NAB2 HPGDS CCNA1 ANO10 LIFR TUBB2B SFRP2 NLRP1 MGP CUL4B LPIN1 EHBP1 BLNK FLNC TRPS1 CSRP3 COQ8A WRAP53 PACRG RP1L1 CYSLTR1 CCR5 TMEM216 NPHP1 GFAP ITGB6 GPR179 PMM2 NLRP7 ALG9 CLN8 USP26 TNFRSF11A WASHC5 PIK3CA MPZ LEFTY2 MYOT JPH2 SUCLG1 HNF4A JPH3 ACSL4 AKT2 PRKAR1A PTGS1 PDE6B RASGRP3 TNFRSF11B FGF23 KIF1B FSHR DCXR AICDA MEFV RPL5 LBP SELENON NT5C2 FSCN2 TYR SPTA1 TNFRSF1A CISH NOS3 IL7R NOS2 AGXT PTPN2 CYP19A1 PTEN EIF2B2 SKIC2 TNFSF11 TGIF1 HSPA4 BEST1 IL2RG COL6A3 CNTNAP2 ERCC2 SMPX SHROOM4 MLC1 TCN2 LRP4 FBP1 SYCP3 PIGM OGDH TMC1 CD69 MAFB CRYBA4 HK1 ANKRD1 EPO POLR3B SLC12A1 EXT2 GBP1 MASTL ZIC3 NR2E3 KIF1C CKM RFX6 NMNAT1 RFXANK OPN1MW ACAN POMT2 LAMB3 REEP1 TTPA KIF11 GGCX HPS1 ATP5F1B CLDN14 RNASEH2C CEP290 UMOD KRT7 FMO3 FZD4 SNAP25 KCNJ2 DLD NCF1 VAPB ZFAND6 FERMT3 CACNA1S ABCB6 DYM MSLN OPN1SW PRKAB1 HSD17B10 D2HGDH FIGLA FBLN1 DAG1 MSRB3 EFEMP2 ITGA6 ZMYM2 TXN PRDX1 GLYCTK SOS1 GPR143 BMP7 AHI1 CYB5A SHOX MID1 OXCT1 SIAE WNT3 TBX6 COL3A1 ETHE1 HOXA13 NPPB CHN1 IFIH1 PRCD MST1 F8 HMBS MTMR2 GFM1 APRT GYG1 RAB3GAP1 MEN1 GJA1 STS SBF2 KCNMB1 ADIPOQ SYNGAP1 HSPB3 ANOS1 MTAP ZEB1 IQCB1 CTLA4 FGD1 APTX XRCC1 DPYSL2 MMUT CORIN MET SLC25A20 APP SERPINA6 MAK BIN1 CYP17A1 WNK1 CCT5 STAT5B AGRN TNPO3 MED12 COL2A1 CBS FBXO7 NOTCH1 TRIP11 IFT140 MMP2 CBLB TACSTD2 RPL10 SLC52A3 AIFM1 EXT1 CLDN19 LAMC3 ACTN2 UCHL1 FLT4 ATP6AP2 GRHL3 AKR1C2 GJA8 GSN ADAM17 NEUROG3 TAC1 DPYD DCAF17 LCAT GNAT2 SAMHD1 INPP5E EGFR CHRNG SUOX HSPG2 HLCS KARS1 CYBA CARD14 GDF5 ZNF81 CP PPP3CA PHKG2 TLL1 GDF1 DDR2 CRELD1 OSTM1 SLC6A4 CEBPE GORAB SOD1 CYP2B6 B2M GNAI2 ACAD8 POMGNT1 EFEMP1 ITPR1 ITGB2 DSC2 KCNA1 KCNC3 RDX KCNJ18 VKORC1 SLC25A13 CYCS KRT4 DMGDH RTN2 COL4A3 RHAG MESP2 ISCU AAAS RASA1 P2RY12 FIG4 PCDH19 CC2D2A NF1 GRIA3 CD79B SERPING1 PRPF8 ACE KCNK9 ASAH1 LTBP2 SUMF1 SOCS2 HDAC8 ACAD9 IL1RN CDT1 CACNA2D4 SHOC2 SLC46A1 DCTN4 NOTCH2 CASP8 TBX15 DCX OCLN ARL13B HOGA1 AMMECR1 NPPA THBD CHMP4B MC3R ESPN CREBBP SPRY2 DMD AGPS COL4A5 RPE65 UTP4 NR5A2 MTPAP LCT B3GLCT CYP27B1 LMBRD1 ALG2 ADCYAP1 ACADS SLC5A1 SERPINH1 COL1A1 VSX1 HTRA1 LIG4 COL8A2 SEC23B RSPO4 NLGN4X LEPR ATP2A2 LTBP3 MRE11 SC5D MAN2B1 ADAM10 MUTYH CYP2A6 MPLKIP PPP2CA YARS1 TIMP1 STIL LRAT KBTBD13 PDHB SACS IGF2 MME IKBKG RPS7 HLA-DRB1 VPS13B ADRB2 KCNJ11 KIT CHAT SLC6A14 PITPNM3 LOXL1 SLC26A4 MTRR LPAR1 BUB1B PROM1 JUP GUCA1B PAFAH1B1 NTRK1 HMX1 SLC22A4 SLC34A1 TTN FKBP10 MCM6 ADK TBX3 TBX20 SDHB SLC3A1 SPTB INS CHRNA2 SMC3 ALDH18A1 FRAS1 ASPA CHST6 MRPL3 RNF170 UCP2 FKRP IQSEC2 RPS14 MYH14 TNNT2 XDH RPGRIP1L PRICKLE1 CNGB3 TAPBP NF2 HOXA2 KIF7 NEDD4 WFS1 MPO JAM3 PROS1 EDN1 DIO1 RAD50 CCM2 CHMP2B BMPER TYRP1 BAG3 EFNB1 APCDD1 PAH HSPD1 FADD MFRP CAPN3 SLC6A3 FANCG NKX3-2 NPY IL1A UNG HMGCL PRSS12 CHRNA4 CDKAL1 RB1 GRM6 GRXCR1 HPX HMGCS2 TMPRSS15 SLC19A3 SPTBN2 NECTIN1 SH2B3 PAK3 MYBPC3 ANKH SERPINF2 LPA ILDR1 COL4A2 CPS1 SCN1A CILK1 DPP6 MYLK PAK2 ACADVL SLC5A8 NOD2 ABCB1 PRKRA ACTA2 MYH11 MED23 CRKL PRG4 CST3 HLA-A PSEN1 GSS AGT DSG2 DLX5 KDM5C SLC22A5 CLCNKB COL9A2 SIX5 DSC3 C8B FAN1 NDP MYO5B KLHL3 AFF2 FZD6 SOX10 SLC11A2 MGME1 LDB3 PRSS56 SACK1H PALB2 ELP1 CRYAB CDK6 NTRK2 ADAMTS10 PHYH ETFB NR3C1 EDNRB ADA LAMTOR2 ERF PRRT2 CEBPA ABHD5 EPB41L1 GNB1 BRIP1 MSMB COLEC11 SLURP1 MRPS22 TBX5 CBX2 BPGM SPG21 FUT2 CYP11A1 CRLF1 GRK1 NR0B1 KIF21A STRA6 NLRP3 PSMB8 CORO1A MLH1 WAS OPN1LW KCNMA1 TSPAN7 BMP2 ALPG SLCO2A1 PHOX2A MMP1 UPF3B PKLR WNT4 GLIS2 NTF4 PEX7 PDHX ALAS1 CLCN2 SEMA4A XK TUBB1 GNE CDH1 PYGL NEXN CYP1B1 SLC23A1 P4HB WDR72 BMPR2 ENPP1 HOXA11 SMPD1 TTC19 MTHFR MYO6 SLC26A3 ESRRB KCTD7 SLC8A1 RNASEH2B TWIST1 PRPF31 HBA2 TBC1D24 HSPB1 HSF4 TLR9 LITAF GLMN CCNQ CAV3 CRTAP ADGRG6 GABRB1 PSCA KIRREL3 ALAD RARS2 HIF1A ATP2B3 TRPM6 LCA5 TRIM32 CSF1R TRAPPC2 IL2 TMIE TAGAP MMAA DIABLO KITLG DBH AGA SLC6A8 SI SYNE1 CA12 FANCI MSX2 CD40 RAB39B USH2A MAOA ECE1 RAB18 MYO1E HJV DNAH11 DNMT3A ABCB4 FOXG1 GRIK2 PNPLA6 NUP62 IL10RA CD151 AURKC CSNK1D TECR GHR NAA10 SNX3 MYL2 RELN GABRA1 SLC6A19 ERCC3 IFT80 AMACR ASPSCR1 MAGT1 ATG16L1 IGHMBP2 TNC TMPRSS3 XPNPEP3 MBL2 ELN HSD3B2 KANK1 L1CAM GATA1 TMPO COL7A1 TBX4 IRAK3 SCARF2 ARHGEF9 MS4A1 TEK CD8A DHH TOR1A PDHA1 CNGB1 COG8 MAPT ST3GAL5 SOBP CTNS POLG GM2A FGF3 CYP2C18 PC FECH FXYD2 LIAS TFAP2B CPOX PFKM FN1 DNAAF1 TGFA SGCG TBXAS1 MYH2 PSAT1 PTS CCN2 PPARGC1A GSTA4 QDPR GRHL2 DNAI1 DCTN1 AP2S1 NEU1 APOC2 SLC30A2 EPB41 TUBB4A APC CDC6 HSPH1 IDH1 GATA3 BBS5 TNNT1 FLVCR2 GRN TFG TUBA8 DHODH KCNJ10 RP9 TYMS MYCN SEMA3E SLC39A13 EGF PRKN ZNF592 GJC2 TRAF3IP2 NPC2 CATSPER1 TPO SDHC POU3F4 SLC20A2 ZFYVE26 HCRT AP1S2 CCDC50 ZFPM2 COL6A2 CRHR1 KRT3 FSHB PRSS3 RAI1 PHF6 CALR3 C5 ABCG8 TP63 PLAU IRS1 CX3CR1 HADH PEX14 HIC1 TMEM70 F9 ZNF365 MARVELD2 CHRNB2 RAB27A NT5C3A NAGLU FAS PLN COL4A6 CRYAA CEACAM16 NME8 HUWE1 SLC35A1 ATP6V0A2 KLF11 VIM RPS6KB1 KYNU COL4A1 SLC27A4 TNFRSF10A GCDH CD207 PTGFR ATXN10 PRPS1 PCARE FH RPS19 SPG7 GDAP1 MIF CFI SMARCA2 LAMA2 RAB40AL RAD9A SLITRK1 MYC EGR1 PLOD3 FANCE PIK3R1 PRF1 FUS TGM2 CLCNKA CANT1 COL4A4 SMO NQO2 KRT2 LHX3 LIPC PPARG RIPK4 PIBF1 EPM2A VPS45 FOXF1 SCN4B MAT1A ALB PON1 TJP2 NR5A1 CFC1 CABP4 C19orf12 LGALS9 GFPT1 MTTP GALT ABHD12 SAT1 EPCAM ALDH3A2 RPL27A FLCN SLC9A4 FTSJ1 ALOXE3 HPD SLC2A2 SLC16A2 IMPA2 ATP2B2 UMPS PAX8 AURKA NDUFAF2 CUL7 GSTZ1 HADHB COG1 STAT5A SPECC1L NOG IRF5 PLG SCO1 NSD1 FOXJ1 GRM5 NOS1 ROBO2 F10 NHERF1 DHDDS SLC2A9 HBG2 CPT2 MUCL3 UGT1A1 ZNF750 NBEAL2 F2 MED13L ATCAY SLC25A19 SOX9 GDF3 COL5A2 CDH3 CA2 UPB1 USF1 CRYBB3 DSP CDSN BEAN1 TSPYL1 SERPINB2 FBN2 LRP5 DCC BAX CCND1 GUCA1A ACP5 ITGA2 MAOB GAMT RETSAT C1GALT1C1 ABCA1 SFTPC FOXP2 PMP22 SNRNP200 ENTPD6 AKAP9 CACNA2D2 ATRX RNF168 KCNE1 RUNX1 ZNF644 BSND NKX2-1 MAPK1 MYF6 MYH6 SALL4 ATPAF2 ADSL BRCA1 AMT MLH3 CRPPA SMCHD1 UBE3A STXBP1 IVD CACNA1A ACTB IGBP1 ATP2A1 GLUD1 DRD4 TREX1 TGM6 EIF2AK3 CSF2RA GNAT1 ARSL VEGFA TTC21B DDX11 FMR1 CA4 MEF2D ZNF41 CBFB HCFC1 ADCY10 ENO3 COL10A1 TECTA IMPDH1 ORC6 INF2 CC2D1A SLC35D1 ACADSB CISD2 LFNG TPM1 DOCK8 HYAL1 CACNB2 KCNT1 NIPBL CDAN1 HOXA3 CAT TSC1 HINT1 ASPG CTNNB1 SCNN1A GNAS PHKA2 PRDX4 GLI2 SOX18 RIMS1 GNPAT BCL2 CNBP PTGDR GABRD TNFRSF13B CPT1A TSHR LOXHD1 TAF1 DLL3 PPARA ADAMTSL4 PPFIBP1 TFPI VPS35 LDLR EFTUD2 SPINT2 SCARB2 DYNC2H1 FLNA BTK ARX PPIB CLN5 ARG1 VLDLR C1R MSH2 ARSA DLAT SMARCA4 TECPR2 UROC1 PTH1R C3 APOA5 NHP2 NPY1R SDHD PRKAG2 SDHA MRPS16 FREM1 GALNS RPS17 KCNQ4 PXN SLC29A3 MYH7 RPS6KA3 CDK4 BICC1 RLBP1 TF SMAD9 LARGE1 FGF14 GABRB3 ACVR1 SMC1A APOE GPHN NODAL LEMD3 HNF1B CHRNE SARDH TBP PAX9 SLC19A2 STOX1 ITGAM HEXA MECP2 ZIC2 STX11 IDUA CTH BFSP1 OAT RHO BAP1 OPHN1 TMC6 RGS2 FANCC NPSR1 ESR2 FGFR1 SLC1A3 ROR2 IRF6 PLOD1 MTRFR SLC4A1 ABCD4 SMOC1 GALC TRH MAF CACNA1H WHRN PYCR1 SLC26A9 CFTR ADORA2A SERPINE1 KCNE3 TMEM67 MTM1 SERPINA7 TCF12 TMEM138 TRPM1 ABAT COL9A3 CRYBB1 ASS1 FAM20C INVS ATR MCOLN1 HLA-B EYA4 RAX CACNA1F KRT86 GUCY2D CXCL12 CYP11B1 USB1 FBN1 F2RL1 HTR2A PHF8 SOX17 SPTLC1 CYP2C19 UNC93B1 ADCY5 MCEE SLC25A38 GP1BA RHD THRB CHRM4 MUC1 MMAB HRG POLR3A NECTIN4 PER2 C9 PUS1 TNXB FGD4 PTGER3 IFT122 SLC26A2 CRB1 ATL1 CEP57 GLUL KCNH2 DIAPH1 EZH2 TYK2 DKC1 WDR19 LRPPRC MED25 DIAPH2 PITX3 ERAP1 MAPK10 HSPA1A LAMC1 PRPF6 OPTN DPAGT1 FLNB MTR CNTN1 WDR35 DNAJB6 ANO5 B4GALT7 DCLRE1C F5 GFI1 FOXP1 EPX NAGS MSN TSEN54 PLA2G6 PKD2 ACTN4 SEMA3C CELA3B GRIN2A GPX4 B9D2 FGF7 FLI1 ELOVL4 SECISBP2 HYLS1 CXCR2 GYS2 SH3TC2 TACR2 PIGA LYZ KMT2A ALMS1 GAPDH CBL MPI RYR1 FYCO1 TPM2 TRIOBP NOBOX ERBB3 ABCC6 GAN UBIAD1 C8A ABCA4 UBR1 CRYGC CYP3A5 SLC39A4 YARS2 SOCS3 SLC25A22 MSX1 KCNA5 GDNF SERPINA1 GPC6 CHSY1 PRDM5 CRADD THBS2 TMEM43 RSPH9 AXIN1 NFKBIA PDCD10 ALDOB C1QC GNA11 HSD17B3 LAMA3 EGR2 CNNM2 SIX1 MAX SIX6 LIPH CRISP3 DYSF FTO NSUN2 PDE6H ATP1A3 MMACHC CHUK DMPK NR3C2 EBP TPI1 SOD2 CALM2 CYP26B1 GJB1 DNM1L MCCC1 PORCN TDP1 SMAD2 CRBN TAT PNKD NHS NPHP4 ABCA12 ACY1 DHCR24 GRIN2B AARS2 AFG3L2 MMP9 MMP20 NPC1 CPAP MC1R ERCC5 UBE2N CNR1 SLC14A1 RPL11 FGF2 OCA2 CACNB4 SCN4A SUMO1 ARHGEF6 PEX2 ALG6 GBE1 DNAJC5 KCNJ13 PSAP VCP FTL LRP2 AK2 GIPC3 TTBK2 COL1A2 SEC23A NDRG1 ESR1 SBDS IFNB1 PGM1 ADAMTSL2 KRT5 TGM5 HPGD MCPH1 POLD1 TNFRSF1B GAA EVC REN UROD LHB ALK PIP5K1C COCH KCNE2 TUFM SARS2 HES7 PAX3 SRY RD3 DNM1 PDE6G ZBTB24 NPHS1 SCN8A RBM8A SEPSECS HTRA2 HOXD10 IHH LDLRAP1 PROK2 DDOST ALG3 NBN EYS CHEK2 MYL3 PNPLA2 COG4 XPA PNPLA3 AMER1 CLDN7 STAT1 SUCLA2 PTPN14 CREB1 EMX2 SFTPB RSPH4A BCHE DNMT3B PSPH CYP2E1 CASQ2 HDAC5 BRCA2 TDO2 TPP1 GNMT LBR RS1 POU1F1 WNT10A NOTCH3 SCN1B EIF4G1 SH3BP2 KDR ERBB2 KCNQ1 PRODH AMPD3 MMADHC ZDHHC15 SMARCB1 SNIP1 B4GALT1 TIMM10 CDK5RAP2 SLC4A10 KRT14 PRKDC AGXT2 NT5E TLR3 FGFR3 GBA1 ACVRL1 HOXD13 GJA3 ANK1 KIF22 MAP3K1 LHCGR MVK LEF1 HCCS LMBR1 FANCD2 LTF IFNGR1 AGL NOS1AP FOXD3 MITF SLC33A1 DARS2 PQBP1 MPV17 GGT1 UBE2A KCNQ2 KRT18 PJVK CAPN5 SLC29A1 OBSL1 KRT16 PLCD1 ITCH ZBTB16 PPT1 ITGB3 PARP1 TTC8 AMELX AHCY POF1B PLAGL1 CHIT1 NEUROD1 SLC2A10 ALX1 LMNB1 NYX UNC13D SKIC3 IL1RAPL1 EYA1 AKT1 GNS EPB42 COG5 ATP13A2 DRD2 HESX1 THAP1 ANTXR2 SLC12A6 NCK1 HSPB8 RGS9 PIK3R2 MYO7A CSTB GNPTG PAX4 RHBDF2 POLR1D ORC4 BANF1 PTCH1 TGFBR1 TUBA1A IMPG2 OSMR RAB7A VANGL1 CAPN10 HSP90AA1 ALDH2 PIGV SPART CHRND NFKB1 IL4 CEL ATP2C1 TNNI3 GJB6 VIP ZMPSTE24 DES SLC5A2 APOB UROS ABCB7 PEX5 DIAPH3 CDC73 PAX2 ALAS2 CIZ1 KIF1A CIB2 TBXT ALG12 TBXA2R IRX5 HGD PRICKLE2 CTSD MCCC2 WDR81 IL1B SPTAN1 SLC6A2 AS3MT MEGF10 CLEC7A SMAD3 RAB3GAP2 SIRT1 ALDH16A1 BHMT SCN3B SERPINI1 NKX2-5 POMT1 CDHR1 CD46 YBX1 SLC10A2 SLC34A3 ALDH4A1 MRAP ALS2 SGCA FCER2 AANAT RPS24 PDE6A SLC4A4 SGCB ZDHHC9 PRSS1 FAM111A COL11A1 HMGA2 BCS1L IER3IP1 VDR HPRT1 HP TSPAN12 IL10RB FUCA1 GALNT12 SRD5A3 WNT10B MEF2C VPS13A ITGA7 SPRED1 ADAM9 AQP2 FTCD DLG4 AMN ECM1 NDUFS3 IRAK4 DHTKD1 AIPL1 ITK HBA1 CHD7 DUOX2 PPIF PMS2 HGF B4GALNT1 PABPN1 AARS1 KRIT1 TACR1 ANK2 MCFD2 TMEM126A ARL6 TREH ABCC2 CYBB POR TUSC3 ATP8B1 PCSK5 CDKN2A ADAMTS18 NDUFV2 CNGA1 BLK AP5Z1 SLC11A1 KHK GPI SCNN1G RNASEH2A SNAI2 LRRK2 DMP1 FANCF MFN2 SLC12A3 PHKB BCOR WT1 AHR DNAL1
Column: mmc4.xlsx-3_disease-Human_Gene_Name
Caption: Supplementary material

Genes (2249): RHOA EGLN1 RAB11FIP5 VPS45 SLC30A2 GPSM2 HSD17B4 DNAAF4 SDF4 ABCD3 NUDCD3 TRIOBP IRF1 TAT TNPO2 PQBP1 YEATS4 PGRMC1 TLR6 SLC4A10 RGS12 PPP2R2C CEP57 DUSP1 KCTD7 ELP1 SLC25A3 D2HGDH EPHX2 FAH MAPK9 SSR2 KCTD15 DPYS WNT10A CBFB SLC9A9 BAZ1B USF1 SFRP2 NEDD4 IFT80 HNRNPA1 ATP6V1B2 BBS7 EIF5 BAP1 TPMT SPDL1 CDS1 GSR PRKG1 COQ9 RSU1 KIF3A SLC15A2 HELQ NEK4 NAGLU CCNB3 XIAP CYP26B1 CHD2 NAXD TLK1 FOXA2 COPS6 ETS1 SLC22A15 RNASEH2B SLC4A11 FGF20 COMP SLC25A38 CD55 IP6K2 KDM4C CPNE3 PLCB1 POLE EPB41L3 UBE3A TMOD1 ID2 TNFAIP8 NFKBIA SMO PRKAA1 ATP2C1 MAP2 PPIF XYLT2 ADTRP GNAI3 AFF3 BHMT AGA ABCG2 SNAP29 MED4 SRSF2 CCDC40 PEX5 ABCD4 GALC STAC EHHADH CNGB3 GET4 MBD3 SAT1 TDO2 POLD1 COG1 TGFB2 PRKCH DNAJC3 TRIT1 GRM1 IDUA REPS2 CLEC16A ACO2 PXK CARD9 CHD6 EPHX1 CAV1 OGDH UNC13A PALLD GAMT YARS2 DHTKD1 PDZK1 RPTOR DNAJC5 NDUFS3 CISD2 CYP3A43 RIBC2 AKR1B1 PSIP1 CORO1A FLCN IDH3B SPTAN1 GIN1 FASTKD5 CASK CIBAR2 PEX10 SLC29A1 DKK1 MCCC1 COL6A3 NOTCH2 BCAT1 SLC25A22 LYSMD3 PHC1 RFC1 SDC4 CHEK1 ENO3 PSMC3 CDAN1 VPS13A TRAPPC9 SULT2B1 TMEM106B PIWIL1 PDCD6IP IVNS1ABP NEK7 GLMN PSMA2 FOXO3 COX10 PASK MTA2 SMAD3 NUTF2 LBR TPI1 SLCO3A1 NEURL1 RPS6KB1 RAB33B CABLES1 EIF2B3 SCML2 ALCAM PLCD1 ADAMTS10 CYB5R3 HMGCS2 SLC30A7 AKAP13 MBD4 ATP5F1E CAMK1G HPSE2 UGDH POMP KIF1B CCT5 DDOST XPC HUS1 FADD FLI1 ATIC PRKCG ALDH2 F8 ARRB2 CIZ1 ACVR2B PDLIM5 AMN NUCLEOLIN EIF5A MYO10 TFF2 CAPN3 KIF5A NHEJ1 NMT2 SDHC DLD CTSL FTSJ1 VCL FOXJ1 PAX9 RBM28 SARS2 AGAP1 UCP1 TEP1 TMEM67 ABHD5 CD69 PRKD2 MMADHC PSMB7 MTHFR SPN NPHP3 PRPF6 CTBP1 MGAT2 HBA2 GGT1 FLRT3 AIFM1 ACTA1 KPNA1 ZNF683 CD63 RAD9A IDE TRERF1 RNF213 CPT2 WWOX CUL3 ACADVL GALK1 RAB18 MNT POLR1D HGSNAT MOCS1 CDK7 PHYH DTNBP1 ALG1 MVK TXN CSNK1A1 KARS1 LMBR1 NPHS1 DHCR24 TPD52 PICK1 VHL KIF6 PEX13 VAV3 CDT1 TSC2 ABAT PCMT1 EPHB2 PIBF1 PDIA3 TIMM8A CRPPA COQ8A GPC5 MYO1B CNTNAP2 ILK ASL ASRGL1 FKBP5 RUFY3 RAB39B PTPRK RPS7 PLIN2 CTNNB1 CR1 BCAR3 ECE1 RGS17 VIPAS39 ARFGAP2 NRCAM UNG WNT3 ZEB1 PRDX3 EFNB1 TACO1 AK2 DBI ACAT1 CDC50B LPCAT2 ACTB MAPK7 SLC1A2 MTMR2 CNBP GSTO2 PDCD10 BCAR1 VPS13D PRDX1 TFAM MED28 NUP88 COG8 OCRL ATN1 ZBTB16 PRKAG2 VKORC1 CREB1 PGD GBE1 BPNT2 UST YPEL5 PRSS3 ATP5PD SIGMAR1 HDAC9 HELLS PIGL LDLRAD3 CTSD MTMR14 ERCC4 LBP TP63 PEX16 AAGAB MLH1 GNRHR PIK3CB SMN1 FLVCR2 PABPC1 DCLRE1C RPN2 CYP7B1 AUTS2 DCC RNF130 NOP9 G6PD HNRNPAB GNAS RAB3GAP2 PPFIBP1 MIER2 REXO1 TXNDC5 PDE8B FKBP10 IDH3A MED25 PARK7 SMAD7 DIPK2B PA2G4 SNX3 MON1A MCFD2 MRPS6 BOLL GSS MFSD6 TFE3 ZFAND6 DCXR ARNT CBL AGBL4 PHKG2 CSNK1D PEPD REEP1 HTT OTX2 CHMP2B STARD8 INPP5A NLRP1 HSD3B1 PIP5K1C SLU7 CNTN1 PHB1 PDHX ACOT2 SORT1 RPA1 HPS1 TAF1 GPAM MELTF RPS6 PPT1 APTX CCN1 NAGA RPL5 KCNAB2 IFT122 ANKRD11 SAP30BP FBP1 RARB EEF1B2 JAM3 FAM13A UROS SLC52A3 NBEA MLF1 DARS2 RCBTB1 PTPN22 GCSH OXCT1 OPA1 CADM1 PUF60 SPARC DMD PNP NUP214 CASQ2 RHAG POMGNT1 PRKAR1A RAB2A LAMP2 TGFBR2 GRN SLC27A4 GREM1 TGM2 NPTN FGF23 LAMC1 FGFR2 GSTM1 SLC12A5 GPC4 SOX8 KLHL5 ATXN2 MPP7 DHDDS DAO TNNT3 ACP5 NCSTN IVD CACNA2D2 CHST14 EFHD1 CDA ASAH1 CIC PLXNA2 APRT DDB1 KIF11 ALDH16A1 FMO2 PDHB SLC9A8 KHK IKZF2 EIF3A TUBG1 PBX4 WDPCP PMP22 LIN7A MUC19 STARD3 C1S ARHGEF6 PTGES2 ITLN1 MAX XPO6 ASIC2 SLC36A2 B4GALT1 PLCL2 FGFRL1 MRPL9 STAT5A ZMIZ1 TNIK SLC6A8 PSMC3IP POR CHMP4B SFRP1 UPP2 AXIN1 AGRN IQGAP1 GSN CTSH MOGS CLTC DAPP1 PRCC TNPO3 PRICKLE1 MED13L SLC39A1 SLC7A8 SNRPD3 FIP1L1 NPC2 DDC CUL5 TAFAZZIN MYO1D SLC67A1 SNIP1 MPDZ SYCP3 RASSF1 TAB1 LIMCH1 ETFB LGALS9 NCK1 HSPE1 UCHL1 TRIM24 EIF2B4 HSPD1 CDK1 MAP2K7 ITGB1 YIF1A HAVCR1 SIRT1 CCHCR1 IDH2 CNNM1 NPHP1 CD9 TCN1 DESI2 PSEN1 PAWR GCK EHBP1 CSK SLC25A13 ENSA PYCR1 ITGA2B RANBP2 FAM107A PELI1 SH3GL1 ERG LSG1 TECR NSD2 HNRNPL VAPB SKIL BBS1 PTPRO BMP7 MVP BBS9 ECHS1 PXDN FZD4 STXBP1 ENPP5 RNF139 TDRD7 ANLN SOS1 EIF3B RHOBTB2 GAS7 PGLS GSK3B PTEN PPP3R1 EPS8 PCNT MET NODAL ING3 EXOSC5 PCM1 RBPJ VPS54 PSMD3 ARCN1 AVPR2 BECN1 CLSTN2 GTF3A GRHPR PSMD8 DGCR8 DGKH PEX19 ALDH6A1 TMEM43 MXD1 NOP56 SLC38A9 DHCR7 TMED5 PKM RCAN1 AP3S2 NHERF1 GPX3 MPC1 NKAPL SLC35D1 CTTNBP2 PTGS2 ESD HIKESHI GCH1 SLC20A1 LIAS SLC25A20 B3GLCT XPA TTC39A RNASEH2C PNPO AARS1 GCKR HSD11B1 ALG3 NAV3 EFTUD2 TSEN54 TRAPPC2 ATP5F1A BBS5 HNRNPK SCAP ACO1 ALPL WASHC5 MACROD2 CLEC4E DGKZ ITPR3 ARHGAP29 PDGFRB NDRG1 NUBPL RBM17 DHH GNPTG C1QBP MRPS11 ATXN10 SCO1 MTHFS PIK3R2 ATG7 PCDH8 ELAVL2 CHAF1B PSENEN BCLAF1 AKAP7 AHCY CCS SDHA HNF1A MYLIP REL MS4A4A TBC1D24 COP1 SP1 ATF4 VWA8 GAS2 KDM2B PLEKHA1 GOT1 BLVRB LEFTY2 ABT1 MTRFR TFAP2B POP4 CDK6 PARP2 ZDHHC13 TBC1D1 TRAPPC10 IRAK1 FABP3 PLPP1 SORBS2 SMARCE1 SYP DCAF17 MKI67 GINS2 DLG5 CHSY1 TSPAN7 APEX1 TRPV6 PTPN1 C19orf12 PEX12 CBR1 ABHD12 ATP2B3 POMT2 SCARB2 LPIN2 SH3KBP1 USB1 ZDHHC15 CA12 THAP3 ATP2A2 KCNA1 PAM RYK SLC39A14 ABCB6 CDK5 HOGA1 MDM2 SUPV3L1 PRKACB GNA13 YARS1 PSMA5 ORMDL3 SMAD9 UNC45B ERP44 FKBP2 FKBP15 UTP4 FANCI AASS SON LLGL1 RPL6 SLC2A3 MEN1 ARID2 HMG20A MAP3K7 MFSD8 CANX BPGM TOX3 NDUFB9 SUCLA2 ADORA1 FH ATRX HES1 GAR1 UBA1 PDHA1 ZC3H12C SIL1 DOCK8 CRYL1 LPGAT1 ARPC2 PIK3C2B EXOSC2 NPHP4 BCKDHA ABCD1 RAD50 PPP2CA COLEC11 CHCHD3 AGO2 POLR3B DICER1 MINPP1 STRAP RPS24 CALD1 RAB3GAP1 RAB5A PSME4 FSCN2 EMSY GRIA2 SULF1 TERT XRCC1 UBE2N CDKAL1 NSA2 VPS33B VPS35 CALM2 LIPA HES5 ALG2 MYD88 HIF1A PXN CASP3 IMPDH1 SERBP1 EIF2AK4 CDK2AP2 POLR1C DLG1 UGCG TTC8 EIF2B2 DDX54 CLCN2 CHD4 CLCN5 SLC40A1 TRAK1 MPDU1 ATP5F1B SPRED1 PIGV SLC30A6 AK6 EXOSC3 PBLD EMX2 ASPA XKR4 GCLM CHST3 NAA10 RAB7A RASA1 PLS3 PMM2 CTRB1 ACLY SMPD3 DCDC2 OPA3 ARL13B DAB1 L3MBTL3 KRIT1 IFNAR1 RAD51 KLF6 MTRR DHFR NDUFS6 NDUFV2 ARSB AGPAT2 GK CCDC50 PIPOX DIO2 FRMD4B DYNC1LI2 AGPAT3 RIGI TBP ADSL SERINC3 GPHN MAD2L1 CALU PTPN13 POLR3A SPI1 FLT1 VDAC2 HACE1 PPM1B PIGM CCR2 NDUFB8 RRAS2 SLC25A15 QDPR MAGOHB LINGO1 MDH1 SH3RF3 TACR2 PRTFDC1 TPK1 LRATD1 GNG8 PORCN CCNE1 CYLD VIM WDR12 NDUFS2 SC5D USP13 LCMT1 NDUFS8 GLUL PFKM SLC1A1 PPP2R1A ALG11 MDH2 PPOX POLB BTBD9 SAP30L SLC25A10 CDH5 IGHMBP2 PKD1 ALDH3A2 CCT6B MAP3K4 HSPH1 AMFR GPT PIM1 CEP41 PLA2G7 CACNB2 FPGS UVSSA EIF2S1 SQSTM1 IGF1R PTBP1 PCYOX1 RSPO4 ABCC5 CCND1 HSP90B1 LIN28A IFT140 BBS4 PPIB EIF4E ZIC5 MAGI1 NFE2L2 RPGRIP1L EXT2 TCEA2 CES3 MSX1 COX5B TMED2 CDYL AMACR RANBP1 ABI3BP RANBP10 RAP2A GLRX3 UMPS IMMP2L SEPTIN9 IFT88 GAK EEF1A1 HJV HERPUD1 AMT PSPH MAD1L1 GSTT2 TUBA1B ZMYM2 SELENBP1 STMN1 KANSL1 PCBD1 GRK2 PHGDH CD151 CRYAB DEAF1 USP2 UROC1 MCM6 BCL11A NOP53 INPP5E CDK20 DPF3 ACSF3 TMEM98 GAPDH HMOX1 PEX1 RALY CCNA1 CPE INTS13 RAC2 THADA RPS15 HAO1 ATCAY SLC35A1 SPOP ADAMTS1 PHRF1 RPL15 NR2F1 DDX6 STX17 TTC21B AOAH PC MBTPS2 WDR1 TRAF6 MYO1E GNPAT HYAL1 LDB3 STARD10 KPNB1 BCL2L1 RFT1 GSTK1 C3 RNF170 B3GAT3 GNA11 GTF2H1 TMCO1 CCT3 ALG8 GPX4 TSEN34 MCPH1 DLL4 TAOK1 EIPR1 SMYD4 NOX4 RIOX2 NDUFAF2 SLC46A1 HYCC1 MEST PDE4A ARAF SIVA1 CYB5A MYO9B RP2 SYK PPM1E ARHGEF9 PDK2 NT5C2 PCYT1A EZH2 PAPSS2 PGM1 PTGER4 CBS PROM1 WDR81 HADH GOSR2 TCP1 PRPF3 DKC1 RGR VRK1 MAPK8IP1 MAP3K9 SOX3 PSMA6 HDHD2 RAB4B EYA1 CYBB STIM2 FMR1 GNPTAB SMC3 EAF2 DPP6 GYG1 SELPLG FOXC1 RRM2 MTARC2 PAK3 MUC7 GALT STX16 NOG CCDC91 ADAM17 MED12 LSM5 RASL11A UBE2A SIPA1L1 CHAF1A PSD2 HPGDS PHKB CYP11B1 NEB ADK ALAS1 CDO1 ADAM10 GBA1 MRPL3 KHSRP CRADD HMGCL MAPK1 MASTL FCER2 HNRNPR SELENOS DYNC1H1 PEX7 SLC6A6 TMEM216 CEP290 ILF2 TENM2 EIF4A1 MTOR CPA2 SLC39A6 KCNJ5 OAT LDHB SLC10A2 FAN1 LTA4H APOD PLOD1 CADPS2 FBXW7 OSBPL8 SNX5 RAN F13A1 SLC20A2 SYMPK TBL1X RGN NBN RPIA SELENON PPP2R5A HSD17B10 SRF TSC22D1 IRS1 FARP2 HAX1 SMOX NPR3 ELOVL6 MTF1 RPS8 OSTM1 SKP2 DIP2B FNDC3B AGXT2 SEM1 NR1H2 KDM1A SULT1E1 BRD1 LRMDA AIPL1 PSMD13 SUCLG2 DLAT COG7 MLYCD RGS1 RAB11A TNK2 MEF2A CCT2 ADGRL3 AK1 CYBA NME8 ALDH1L1 ASAH2 UBQLN2 TXNDC17 HSPA5 RAB23 PRKAR2B RETREG1 LRRC51 HADHB ADAM33 NOM1 ERCC5 FBXO32 GNS SH3PXD2B MKRN3 MAP2K1 RARS2 ANK2 TMEM18 ITPA NEK8 COCH ZW10 SKIC3 ARID4B PIAS1 CPSF1 SYNGAP1 CYP4F12 FOXE1 BMP4 RNASEL LCAT RPL35A TREH AGPS TES YBX1 MAN2B1 OGG1 MBTPS1 CCN2 UACA PRODH AKT2 RPS4X PREP CPLX2 PAX6 IQSEC2 EFHC1 HSPB1 OSBPL6 RPSA KCNQ2 HIGD2A BAX SMYD3 CD40LG MORN1 RXFP2 HARS1 RPL27A PBK FRK PTK2 SETDB1 GLO1 DPP9 SLC7A5 THBS1 GMPR2 ERCC3 CELF2 AP1S1 MIPOL1 RASSF8 FEZ2 CNPY2 OXSR1 MTUS1 MIMS1 CYP1B1 DCLK1 PSMB5 TMEM126A COL9A2 ELMOD2 WRN GLRX5 ACE CDC73 USP48 NTSR1 GUCY1A2 CRB1 SPRY2 GLE1 RNF34 TIMP2 RNASEH2A RPS28 CTH BLTP3A GAA CDK14 DEPDC5 USP9Y AP3B1 P4HB PNPLA6 PRDX6 LEF1 MYO5A GJC2 DPAGT1 UBE2H ITCH CSNK2A1 NME7 XBP1 SLC25A4 MANBA DAP3 MRE11 PTPRF RHEB TNNC1 SIGLEC1 SMARCAL1 TAGLN ERN1 NSUN2 ARG2 SGSH ASPSCR1 TSEN2 ATP1A2 HADHA SFPQ ERCC6 FYN XRCC2 BNIP3 NR1D2 XPNPEP2 MAPK14 RACK1 MSRB3 EIF4EBP1 MAP2K5 SS18 MRPS7 GLDC DNAJA1 UROD USP26 SMARCA2 SHC1 TKT ETFDH UBE2C PSMG1 MRPS22 PTH1R MTAP HACD1 CCNH PEBP1 LRP5 KCNK2 LRRC3B BTBD1 PFKFB3 STAMBP IRF4 ABCC1 MAEA AGL NUP62 COG5 ENPP2 NDUFAF3 EFNA5 OSGEP RXRA RFK IQCB1 UBXN1 SLC8A3 MORF4L1 TWF1 PLA2G4A NDUFS4 LAMB1 RGS2 SLC25A19 HDLBP PACS1 IARS2 PLEKHG1 BSCL2 SLC5A1 FIG4 SVOP SUOX HDAC3 UXS1 BRIP1 RAB1B GMPS MAK EIF6 CRBN SNRPB GIGYF2 DCTN1 OPTN PICALM EVL KCNJ2 HDAC1 M6PR RPL31 ACOX1 NDUFS7 PPARGC1A PLCB4 MIP CRIP1 ELAC2 HSPA8 CBX1 CHEK2 VTI1A GSTZ1 CS NID1 LMBRD1 TJP2 ORC4 PRKAB1 MAOB TSC1 NDUFA13 TLL1 SPTLC1 WDR62 MAPK8IP3 MYL9 CTNNA1 LARGE1 SDCBP CRHBP CASR CTNS U2AF1 LZTS1 ERCC1 DCAF7 DCTN4 SPINK1 MMAB MTNR1B SEMA3B CHPT1 TOP1 CAT FOXRED1 ETFA CRKL NDUFAF4 EI24 SRP68 BANF1 PWWP2B VAMP7 RPS14 MCEE EDA PTPN5 MPI SORD DUSP6 IFI30 FZD6 TOP2A AAAS CC2D1A PRKCD ELOVL4 CFL2 H1-0 HLCS GCLC MTTP RGS4 UBE2E1 BRAP TBCA H2AX AGXT ADD1 IER3IP1 TATDN1 RBL2 LEMD3 SUZ12 SLC30A1 PNKP FA2H DNM2 NMNAT3 PARG RBM10 ERCC8 MYCBP NHP2 SPG21 GORAB DDX11 MRPL13 DPM1 STX6 CAMK2B RRM1 SYNE1 FBXO7 NKX6-1 QARS1 TSPAN18 HPD PDPK1 MIA3 ENTPD6 PPM1D C6 ZAP70 CPAP FLNC UQCRFS1 LMX1B PRPF19 BRCA1 NAB2 DNAI2 DDX3X TALDO1 RAD23B AP2S1 CTSB RACGAP1 PKD2 IMPA1 GLS MYLK MSH2 E2F1 RASGRP3 MKNK1 MYH9 ALG9 DNAJC7 SLC6A5 MMP15 SLCO2A1 DBR1 SH2B3 PRDX4 LDAH TRA2A NFKBIL1 RPL12 EIF2AK3 HERC3 FERMT2 PLP1 GNB1 CCDC134 NOP16 MGST1 DDX5 CYCS NR2C1 COX15 SBNO1 IGFBP5 HIP1 HIBCH SLC39A13 ARHGDIB FYCO1 HTR2A FABP1 SPART DAP BCKDHB MGMT SCP2 SYT14 ATG5 STX1A SF3A3 TRPM3 GLUD1 EIF4G1 NME1-NME2 SERPINB3 PTRH2 PRPS1 CUL2 RPL3 RETSAT WNT5B RFWD3 TUFM RPS19 PLA2G6 ETHE1 VANGL2 GRB14 WSCD1 IPO7 ARHGAP4 TSFM MKS1 EXT1 LDLR SART3 SEPSECS KMO PMS2 PCK2 CLINT1 CYP2C18 CP BICC1 SOBP SDHAF2 SMC2 MED17 HNF4A SPHK1 MMACHC LRP8 HTRA1 UBE2I ATP6AP2 TRMU CERT1 CD36 ALDOB ATP5IF1 TSLIG1 NCAM1 FCN3 SLC3A1 ATP10A LMNA PIGN PDE3B XPNPEP3 SV2B SLC31A1 DHODH IL1R1 GARS1 MAP2K6 CKM RPL18 PHKA2 CFP NBEAL2 VCP NEGR1 RPL13 SEC63 PEX14 YY1 CHIT1 RIMS1 POLD3 SLC24A3 CDK5RAP2 L3MBTL2 GBP1 PBRM1 SHROOM4 GOLGA5 CLEC4D LRRC8A CEACAM1 RASSF2 CHM DDAH1 CASP10 TIMM10 NNT EEF2 PEX2 ARVCF RAB27A KYNU SEPTIN11 SLC25A37 MUC3A PITPNM3 TECTA ADARB2 ARL6IP1 CAMK4 TYMS NPRL2 LACTB LIG4 RPS17 CLIC4 SPTLC2 FSD1 SPAST WNT7A TMC6 TARDBP BCS1L GPD2 EML4 RHPN2 OLFM1 RPS26 ATP5PF POU2F2 CDK5R1 BIN1 ERAP1 CARM1 CACNA1A RNASET2 MID1 MOCS2 MLXIPL PAX3 ATP1B2 DEGS1 TMEM138 EIF3H NKX2-3 GNPDA2 PGK1 PSME3 ANO10 ACSL1 BIRC5 TGFBR1 GFPT1 PHACTR1 ATAD3A CRISPLD2 CAMKK1 MMUT APPL2 CYP4V2 ZWILCH RRP9 MLLT10 DNAAF3 SRD5A3 MME CLTRN PLK1 PDSS2 ALDH18A1 MYO6 SDHB ERBB3 NPTX2 NRG1 NRF1 CHIC2 HOOK3 TRAP1 XRCC4 ERF DTX2 STXBP6 ULK4 PRKCSH USH1G PPARD HRC ABCB7 PLEKHA7 H3-3B ALDH7A1 HMMR SNRNP200 SMC1A GPR155 HMGCR SEC23A MAF TOPORS SRSF10 SARDH ITGA6 ARL6 CSRNP1 ABCG1 HYLS1 MED14 AUH QPCT CSAD WDR35 MFN2 FBLN1 DNAI1 ESRRB EN1 GIPC3 ASS1 DPP7 SLURP1 CCDC63 CAPZB SHOC2 MEX3C PAXIP1 STS COPS2 CHUK SUGCT WRAP53 ANKS6 SPG7 MED23 GFM1 MRPL19 DPP4 SLC12A2 MYC SLC6A18 MTSS1 PSTPIP1 NDUFV1 MMP2 PYGM SIAE GCDH IL17RA BBS2 SCD DRC1 FAM161A SOD1 BAG1 NDST1 CMTR2 BOP1 TNIP1 GYS1 PACRG IGF2BP2 HSP90AA1 NT5C3A SLC7A7 DYNC1I1 JAK2 PCCA MACO1 ISCU MRPS16 DNAAF2 GRK5 CIRBP SMARCC1 RPL10 CIMAP1B PABPN1 TOR1A BRWD3 SRD5A1 ALDH4A1 UQCRC2 CUL4B MMAA SLC2A5 TFG EZR COA5 RFX3 ACY1 FAAH ACADS RTN4 ALG6 PSAT1 MGME1 KLHDC8A EDEM2 LASP1 BCL9 PARVA IDH1 DIS3L2 FGD1 KDM6A TMF1 SEC31A ISOC2 ABCA6 ACTN2 DPYD NINJ1 BCR COQ2 ALG12 EIF2A TPM2 DNAJC10 COX4I2 PTPA PSMB4 MEP1A KMT2E PCOLCE2 RPS21 GSTA4 KIAA0319 FRAS1 ACAD9 ANO5 EIF2B5 IPO11 MYOCD VPS39 SLC35C1 TACC3 TRIM63 MTHFD1 FECH SIX1 WDR36 FANCM LPP TTBK2 HS3ST2 PRKCZ PARP1 CDH1 ZC3HC1 KANK1 SELENOW HCFC1 IRX4 CHMP5 KIF2A AKT1 SPECC1L ALAD MED16 FOXP1 NUCB2 ELAPOR1 MALT1 SMPD1 SAMHD1 RAB37 TMBIM4 RIPK3 IMMT DNAL1 PDRG1 TEAD1 HEXB CEP152 RBFOX1 PUS1 NFKB1 NCF2 GIT1 FBN2 IDS PDXK SEPTIN2 SFTPB PML RAD54L COL1A1 PAH MMD2 SDF2L1 OPHN1 DYM GGCX CD209 KMT2C RPS6KA3 CDC6 FHL2 CCM2 SUFU MAT1A CANT1 IGFBP2 POLH TNRC6B SLC51A CKS2 RAD51D SYN1 ZFP36L2 DDX1 RP9 MTCH2 MYL3 BBOF1 JUND LATS1 PSMD6 MMP21 AHR SEMA6D DIAPH1 PCSK5 SRCAP DNMT3B SNAP23 NAT2 SORL1 CRELD1 SLITRK5 UPB1 SLC17A5 HDAC8 GAD1 CCNB1 SETD2 URM1 SLC7A9 FANCL RBCK1 DENND1B NSUN7 UNC5C RORA ATR RALBP1 MAML3 L2HGDH SNX18 PEX3 SND1 ABCA7 FURIN MTR CTSA PRSS8 UPF3B ROR2 B9D2 UQCRQ EXO1 FTL RSPH9 SAMD4A GPD1L CCT7 MAGT1 TXN2 ACHE B3GNT2 FKTN DBT ODC1 TTK AURKA DCK CHKB SCRIB RTEL1 HGD AKT1S1 ACAA2 ERCC2 FIS1 EHMT1 PPP2R5C ATPAF1 BTK EHD3 HMGB1 MANF PCDH11Y SSBP2 CHRM1 DUOXA2 TARBP2 CERS6 CPOX SLC6A4 TPT1 MATN3 ATPAF2 HCCS CTDP1 KEAP1 SLK AS3MT LIG1 IGBP1 SLC33A1 SYNE2 NDUFS1 KICS2 SMS TCF3 ADA SLC6A2 NPM1 TXNRD1 PTPN11 SAR1B SBF2 TPO CISH ROCK1 BABAM1 YAP1 SLC19A2 FUT6 LSM1 PHLDB1 CAPZA1 ASNS LCA5 PCCB SUMF1 MEIS1 PPP6C SMAD4 PRPF4 NFU1 MARK2 DNAJB6 TK1 MSH6 NDUFAF5 UFD1 ATL1 ZIC2 SERAC1 ZMPSTE24 PAFAH1B1 GATA3 MAPRE3 GALE ALDH5A1 SHMT1 EPHX3 PDLIM4 CA2 CCNY ITPKC ELMO1 MRAS GRPEL1 BACE1 STK11 AMMECR1 SREBF2 SP5 ARFGAP1 FGFR1OP2 NCOR1 TNFAIP1 HSPA9 WDR45 SUMO4 CAP1 IRAK4 AHI1 AQP1 TMEM127 RBMY1A1 AFG3L2 TNNI3 MIF CD109 CRTAP GDI2 CLDN14 COPS7A SUCLG1 FAT1 RPL11 LETM1
Column: mmc4.xlsx-5_full-ORF-Human_gene
Caption: Supplementary material

Paper: PMC4528069 (part 2 of 5)
